Paper: PMC12274630
Source: Rummagene, which extracts columns of genes from supplementary tables. Genes are given as human symbols even where the study used another organism, and not in the table's order.

Column: MGG3-13-e70122.nxml-TABLE_2-Co_expressed_genes
Genes (82): BEND6, BLACAT1, CCDC175, CCDC68, CCSER1, CELSR1, CGN, CHMP4C, CLDN14, CLIC6, CYRIA, EFHD1, ENPP5, ESR2, ESRP1, ETV6, EXPH5, EYA4, FAM107A, FZD6, GALNT6, GRB14, GRHL2, IGDCC3, ITPR2, KREMEN1, KRT8, LARGE2, LLGL2, MAP7, MCOLN3, MFSD2A, OSBPL3, OTOA, OTOG, OVOL2, PAQR6, PAWR, PLCH1, PLEKHH1, PLS1, PPP2R2B, PTPRK, RASGRP1, RASSF4, RBM47, RCAN2, RELL1, RGL3, RHPN2, RIPK4, SALL1, SALL2, SALL3, SHC4, SHISA9, SLAIN1, SLC12A6, SLC6A14, SLCO1A2, SLCO3A1, SORL1, SOX13, SPIRE2, SRGAP1, SSX2IP, STK38L, STOX1, SYT9, TBX2, TECTA, TMEM117, TMEM229B, TMOD1, TRDN, USH1C, USP54, VEPH1, WNT7A, WSCD1, WWC1, ZDHHC2
